Paper: PMC4655378
Source: Rummagene, which extracts columns of genes from supplementary tables. Genes are given as human symbols even where the study used another organism, and not in the table's order.

Column: CEJI-40-25871.nxml--Gene
Caption: with 0.5 µl of cDNA as the template and the primer pairs listed in **Table 1**  Primer sequences and size of expected productsIL-2IL-4IL-5IL-6IL-10IFN-γTGF-βFoxP3β-actin
Genes (5): IL6, IL5, IL10, IL2, IL4
